Paper: PMC12214545
Source: Rummagene, which extracts columns of genes from supplementary tables. Genes are given as human symbols even where the study used another organism, and not in the table's order.

Column: 41598_2025_9026_MOESM1_ESM.docx-0-GENE
Genes (31): ACTA2, AFP, ALB, ALCAM, BGN, CCDC3, CD34, COL1A1, COL5A1, COL5A2, CXCR4, DES, EPCAM, FBLN5, GAPDH, HHIP, IGFBP5, KRT19, LAMB1, LYVE1, MIXL1, NANOG, NID2, PDGFRB, PECAM1, SERPINA1, SOX17, STAB2, SVEP1, TBXT, VIM
